Paper: PMC6302451
Source: Rummagene, which extracts columns of genes from supplementary tables. Genes are given as human symbols even where the study used another organism, and not in the table's order.

Column: 12711_2018_441_MOESM4_ESM.xlsx-Sheet2-name
Caption: Of the 9**4**  Additional file 4: Table S4. Summary of the differentially expressed genes detected between KRC and HX. Column A = Ensembl IDs of differentially expressed genes; columns B and C = average RPKM of HX and KRC groups, respectively; column D = fold-change both groups; column E = significance P-value.; columns F, G and H = chromosome number and positions of the DEG; column I = gene names
Genes (49): FRMD7 TBC1D30 PCSK1 UROC1 CHADL ALB CNGA2 LCK SSTR1 NYX HSP90AA1 FAM151B CLDN2 VSTM2B KLHL6 PTPRU RAPSN JARID2 TMEM240 HAND2 PLEKHD1 HOXA10 DNAJA4 CMKLR2 SAG HSPH1 NHERF4 SPP1 ADGRG3 PIK3R5 FAM219A CASS4 PSPH EPSTI1 SERPINH1 MEI1 ANG IGLL1 SLC16A5 GRK7 TBX6 KBTBD12 STOML3 HOXB5 DCUN1D2 PDE11A HSPA8 LCAT TRAPPC12
